Paper: PMC12380173
Source: Rummagene, which extracts columns of genes from supplementary tables. Genes are given as human symbols even where the study used another organism, and not in the table's order.

Column: v1.xml-Table_1-Cytokines1; v1.xml-Table_2-Cytokines1
Genes (8): CRP IFNG IL10 IL13 IL2 IL4 IL6 TNF
